Source: Rummagene, which extracts columns of genes from supplementary tables. Genes are given as human symbols even where the study used another organism, and not in the table's order.

Genes (28): APP EBI3 HMGB1 IFIH1 IFNA4 IKBKB IKZF2 IL18 IL2 IL3 IL7 IRF7 MOG MYD88 NFATC2 NONO PARP1 PDCD1 PSMB11 RELA RIGI SPI1 STING1 TLR2 TLR4 TLR7 USP18 VEGFA
Column: 12879_2024_10279_MOESM5_ESM.pdf-2-IRF1

Genes (28): BTK CCL11 CD36 CHUK CSF3 CTLA4 ETS1 GATA2 IFNAR1 IFNB1 IL15 IL1RN IL21 IL5 IRF3 NFATC1 OSM PPP2CA RNASE1 RNASE2 S100A9 SMAD3 SMARCA5 SOCS1 TCF3 TERT TLR9 ZBTB10
Column: 12879_2024_10279_MOESM5_ESM.pdf-3-OLR1

Genes (29): BHLHE40 BRD4 C5 CD14 CD2 CD28 CSF1 CSF2 FLT3LG IGF1 IL10RA IL1A IL1B IL27 IL4 IL6 ITK ITPR2 JUN NFKB1 RRAS2 S100A8 SP1 STAT3 TGFB1 TNF TNFSF13B TRADD TYROBP
Column: 12879_2024_10279_MOESM5_ESM.pdf-4-FN1

Genes (29): CASP4 CD40 CD44 CEBPB CITED2 CTSG CXCL12 EP300 FKBP10 IFNG IL13 IL17A IL1A IL32 IL33 IL6R IRF2BP2 JAG2 KLF6 MAPK14 MRGPRX3 NFKBIA PRDM1 PTGS2 SMARCA4 STAT1 TGM2 TNFSF11 TNFSF12
Column: 12879_2024_10279_MOESM5_ESM.pdf-5-Tnf_family

Genes (28): AGT AHR APOE C3 CCL20 CCL5 CCR2 CD40LG CEBPA CNTF EGF ELOVL3 ERBB2 GRN HIF1A HRG IKZF1 INSIG1 LEP MAFB MAP3K14 NFAT5 NFKB2 NR3C1 SELPLG SMPD1 SNCA TNFRSF1A
Column: 12879_2024_10279_MOESM5_ESM.pdf-6-F2

Paper: PMC11654342
